Paper: PMC3812794
Source: Rummagene, which extracts columns of genes from supplementary tables. Genes are given as human symbols even where the study used another organism, and not in the table's order.

Column: fgene-04-00219.nxml--Chromatin_modifying_factor
Caption: Table **1**  Role of HDACs in heart diseaseHDAC2HDAC3HDAC5/HDAC9SIRT1SIRT3SIRT7
Genes (5): HDAC2, HDAC3, SIRT1, SIRT3, SIRT7
